Source: Rummagene, which extracts columns of genes from supplementary tables. Genes are given as human symbols even where the study used another organism, and not in the table's order.

Genes (17): ADCY2 PRKG1 OXTR PTGES ADGRA3 ADCY9 RAPGEF3 CCL8 PDE4B AKAP5 GAPDH CREB1 ADCY3 CREM GUCY1A1 CREB3L1 ADGRA2
Column: pone.0240325.s006.docx-0-Name
Caption: MuLV reverse transcriptase using the QuantiTect Reverse Transcription kit (Qiagen, Manchester, UK). Primer sets [**S3 Table**]  Primer pair sequences with gene accession numbers.(DOCX)  Click here for additional data file

Paper: PMC7703985
